Paper: PMC10110873
Source: Rummagene, which extracts columns of genes from supplementary tables. Genes are given as human symbols even where the study used another organism, and not in the table's order.

Column: Table1.XLSX-Sheet1-Pyroptosis
Caption: Click here for additional data file
Genes (50): AIM2, BAK1, BAX, CASP1, CASP3, CASP4, CASP5, CASP6, CASP8, CASP9, CHMP2A, CHMP2B, CHMP3, CHMP4A, CHMP4B, CHMP4C, CHMP6, CHMP7, CYCS, ELANE, GPX4, GSDMA, GSDMB, GSDMC, GSDMD, GSDME, GZMB, HMGB1, IL18, IL1A, IL1B, IRF1, IRF2, NLRC4, NLRP1, NLRP2, NLRP3, NLRP6, NLRP7, NOD1, NOD2, PJVK, PLCG1, PRKACA, PYCARD, SCAF11, TIRAP, TNF, TP53, TP63

Column: Table1.XLSX-Sheet1-Ferroptosis
Caption: Click here for additional data file
Genes (40): ACSL1, ACSL3, ACSL4, ACSL5, ACSL6, ALOX15, ATG5, ATG7, CP, CYBB, FTH1, FTL, FTMT, GCLC, GCLM, GPX4, GSS, HMOX1, LPCAT3, MAP1LC3A, MAP1LC3B, MAP1LC3C, NCOA4, PCBP1, PCBP2, PRNP, SAT1, SAT2, SLC11A2, SLC39A14, SLC39A8, SLC3A2, SLC40A1, SLC7A11, STEAP3, TF, TFRC, TP53, VDAC2, VDAC3

Column: Table1.XLSX-Sheet1-Necroptosis
Caption: Click here for additional data file
Genes (55): ALKBH7, ARHGEF2, ASAH1, BAX, BIRC2, BIRC3, BNIP3, BOK, CASP1, CASP8, CAV1, CD14, CFLAR, CYLD, DNM1L, FADD, FAS, FASLG, FZD9, GSDME, HEBP2, IPMK, IRF3, ITPK1, LY96, MAP3K5, MLKL, MT-CO2, MT3, NOL3, NUPR1, PELI1, PGAM5, PPIF, PYGL, RBCK1, RIPK1, RIPK3, SLC25A4, SLC6A13, SLC6A6, SPATA2, TICAM1, TICAM2, TLR3, TLR4, TMEM123, TNF, TP53, TRAF2, TRPM7, TSPO, UCN, YBX3, ZBP1
